Paper: PMC11257629 (part 3 of 4)
Source: Rummagene, which extracts columns of genes from supplementary tables. Genes are given as human symbols even where the study used another organism, and not in the table's order.

Column: media-9.xls-METTL3KD_Downregulated_Genes-METTL3KD_Downregulated_Genes_1694
Genes (270): IZUMO4 SMARCC2 KCNK1 MRPS5 STAT1 CERS5 MAPK11 ZNF841 SRA1 RASSF4 PQBP1 RPS11 OLA1 TXN TPM2 ITPR3 EID3 NUDT1 NPIPB15 DHDH HSPA12A PFKP SULT2B1 RILPL1 SCML4 SLC75A1 SMIM8 RPS20 FRA10AC1 IMPG1 SNRPE DEGS1 RPL26 ARHGAP8 GPR39 FAAP20 PMFBP1 NQO1 MRPL24 LCMT1 ODAD1 GP6 XAGE2 TMSB10 TMEM200B SAP25 ERP29 NCF2 UPP1 IFIH1 NACA SNRNP70 NDUFS5 DBN1 ITGB1BP2 TARS1 GADD45A RAD23A CYP26B1 TRIML2 PSME1 PSMA4 TAF15 RGS16 PSMD14 PLXNA3 TMEM265 STC2 HMGN1 FAM50A ANKRD11 PILRB PRKCSH KRT18 ANO7 FLOT1 MUC20 NLGN2 EIF5B LRRFIP1 DRICH1 F3 RFC4 GK ALAD ZNF267 NDUFV3 CCDC150 LHFPL4 CTBP2 MPHOSPH10 FOXD4L4 PRAM1 NLRP12 SLC2A3 MOCS2 ATP5PO BCL6 GNL3 SRP14 LEP NUCLEOLIN C1orf216 AGAP2 SNX2 ABCA13 RGMA RALA RAB20 MIIP KLF9 APOL2 SERINC4 PRRT2 CBR4 MLANA HNRNPC HSH2D ZNF114 PSPC1 AK5 SLC25A40 SLC15A3 MASP2 SPMIP9 EWSR1 HNRNPA1 HHEX COX6C NAPRT LY6E HMGB2 PILRA GPM6B PXK SHTN1 TCP10L JDP2 VSTM2L SLC22A17 IGFL2 CAPN12 TLCD2 TSNAXIP1 VEGFA IQSEC2 RIGI PABPN1 IER3 TMEM41B SCUBE2 TMEM160 SNORC HSPE1 NAB2 ZNF708 SP100 ZNF280B APOL1 TKT AVIL SPAG7 COX20 KCNN1 CCDC12 SLC22A1 LUC7L SDK2 TSTD1 EZH2 ATAT1 CEBPE LTO1 SNX8 NFE2L3 TECR ISM2 ANPEP PNN LIN7B ARHGEF26 PDHA1 IDI2 DPRX CCDC17 PRSS22 LUC7L3 IGFL1 UFSP1 ZFP14 LGALS9B IL17C SOD1 MAP1A PARP14 BCL2L2-PABPN1 RPLP2 NDUFA2 CHMP2A PLEKHA4 IL6 SARNP MYO18A FZD9 GCSH RSPH4A ZNF83 CEACAM19 NYX MPHOSPH8 TMEM191C P2RY11 CYRIB ECI2 SLC2A14 ZNF600 NDUFAF7 RPL23 RGL4 ZNF331 TXNRD1 PSPN TNF CTAGE6 APOO NASP ESR2 TSPO PHF1 TMEM256 PDE6D ENO3 CCNE1 AAMP GATA6 IFI6 CALM3 SPACA4 USP35 APOD SGSM3 MRPL23 CDC37 B3GNT7 PALM3 FERMT3 PHPT1 LTK RPL19 HSF2 NPM1 HNRNPD FTL DYRK1B CEP95 SLC5A11 ZNF316 RBM6 ZNF160 HBQ1 C1orf35 RBM44 DYNC1LI1 SRRM4 PEBP1 ASMTL IRF7 UPF3A AGAP9 PYGM

Column: media-9.xls-METTL3_KD_upregulated_Genes-METTL3KD_UPregulated_Genes_1694
Genes (254): LDLR HCLS1 CALML5 KTN1 SP6 MAFK PSD4 VCL MAML2 USP22 ZBTB37 DSG2 EIF5 GCM1 BCAR1 TAB3 ZNF488 TBX4 SLC10A1 SPNS2 ITGAV MGA PLXNA2 LBR ANK2 HSPA8 EIF4G2 TASOR2 TFAP2C SDC3 CD34 KRABD2 ERVW-1 ARFGEF2 EOGT AMOTL1 DHRS9 SPRY2 CREBBP ZFHX3 UBN1 RPGRIP1 CLCN3 LAMC2 STAU1 ZNF629 PTPRM CAMSAP2 CDH5 DYSF BACE1 APBB2 MTMR12 PDK2 ZMYND11 H2BC5 CCN1 CPM CTNND1 IL12RB2 COL17A1 KAT6A PNMA1 ZFAT SEMA4A ARID2 PTPRF IGF2R TASP1 DEPP1 CTAGE1 BRCA2 ZFYVE9 RASSF10 TCAF1 PEX1 ZRANB3 USP44 GLIPR1 PRR7 ARF6 GPR25 CPNE8 ZFP36L1 PRKCZ FRMPD2 ZBTB2 FAXDC2 CEP170B STAT6 TAOK1 ZNF704 PPL ZBTB10 RRM2B YAP1 AMD1 CSGALNACT1 CYRIA TNRC6C TACC2 GALNT7 ST3GAL1 SHANK2 RANBP6 ESRRG MAN1A2 BCORL1 KLHDC2 VCX BMP7 PPP4R3A PHLDA1 PCOLCE2 IGF2 PTGER3 ZNF292 MAP3K9 DICER1 CDK13 GPHN CCDC117 LGR4 NANOS1 GCC2 FOCAD CHIC1 ARHGAP21 ZFR CELSR3 NR4A1 SH3RF1 RBM47 ADGRF1 VPS13B TANGO6 NIBAN2 EPC1 CALHM2 ANKRD13C CA13 ATRX NUP153 CHST11 GPR143 KLF4 GRIA3 BCL9L KIF13A ERC1 ITCH PALM2AKAP2 RNASEL DVL3 CTR9 TFDP2 MYLK3 COL4A2 ZNF462 WNK1 ROCK1 NIPBL USH2A SYN3 NKX3-2 SLC2A1 ECT2 HACD4 REEP2 SUSD1 SYTL3 GDPD2 PPP1R36 CLIP1 TRIM34 CEP68 PHF21B DIAPH1 RAMP1 BDP1 VLDLR TNS3 KCNE5 KLRG2 PEG3 FBXL18 ABTB2 LDLRAP1 CYP2C18 PGF ANXA8 TEAD1 PSEN1 KANTR SLK ZNF783 PPP4R1 PBLD HDAC7 OPHN1 MAST4 BTN1A1 IL9R EFNB2 CD2AP E2F5 ZNF778 SVIL ARID4A KCTD3 FGF18 CRIM1 ZBED6 BCLAF1 SLC52A1 FNDC7 CPLANE1 NCOA3 ACSBG2 TRIP12 BBX TINAGL1 BEST1 AGO1 KIF21A AGAP1 TTLL12 SPEN SPRY1 THSD7A VPS35L TEFM RICTOR IFFO1 TTR SLC2A9 PRDM2 PFN4 CHADL XRN2 FICD FREM2 ANKFY1 SYT1 ITGA2 RTN4 SULF2 CTHRC1 CPEB4 ZNF697 GNG12 ZHX1 MFN2 GAL3ST1

Column: media-11.xls-Dong_et_al-MAR1
Genes (597): EFCAB5 RGS7 TAS2R43 BTBD16 FAP CAMK2D JAGN1 KPNA1 ATP6V1C2 TGDS NSUN5 FRMPD2 SIPA1 IMPA1 CNOT4 MEX3C DMD DLGAP4 GMCL1 IL1RAPL1 THRSP TYK2 MAGEB1 KCNMB2 DES MUC21 GLRA3 ST3GAL1 YJU2B PXYLP1 PCDHA10 NCALD MDH1 PLEKHH3 NPTN TMEM205 RUFY2 SPRED2 USP11 ZNF484 PAFAH1B3 AARSD1 KCTD3 FOXI3 PRR15L SPAG1 CDH3 RHOF DTWD1 DPYSL3 BNIP3 SERPINE1 PACRGL TTC29 FKBP9 ARID2 TUBB4A GABRG3 DMTN TTC7B FAAH CPA2 REEP1 CNNM3 LIN7A CD109 LGALS2 DEPDC1B ZFY HP1BP3 CTTN HELQ KCNQ5 ATP12A IMPG1 PRKG1 GYS2 CYP3A4 MINDY4 LMNB1 MRGPRX1 MOG SEMA5A ST8SIA4 TMEM233 NLGN4Y INPP4B ZNF697 PKD1L3 MICU1 SNX25 AGTRAP KLHL11 FYCO1 PAK3 GLUL CDC42SE2 AMER1 TOM1 RGMB PCBD2 ESRRB ZDHHC6 LEPROTL1 AMOTL2 PDZK1 CEBPB NEGR1 IFRD1 NR2F6 ACCS EPHA7 HOXC6 RAB24 TGFBI MAGEB2 NF2 ZDHHC4 WDR35 CA7 S100A10 LMTK3 CHD9 ESCO1 ATP2B2 SPDYA TGIF2LX CYP4F2 NAALADL1 HLTF SMDT1 ABTB1 LATS1 FAM91A1 SP6 PLEKHA7 UBR5 FOXO3 BTBD1 ACKR4 VEZF1 ULBP1 USP46 CTSB FBLN1 GRB10 PRG2 GBP2 KIAA0319 NECAP1 OTUD5 RPE65 PUM2 STK39 ZNF728 TTN CBX5 PCK2 SNRPN RMDN1 ARHGAP8 PLD6 C1GALT1C1 HERC4 SEC14L2 SPIRE2 LTN1 GPD1 GAPVD1 ZCCHC12 ARSG EPHA6 NGLY1 GCHFR CTNND1 RAB44 NR6A1 PLEKHM3 GPR171 LTA4H TENT5D SEMA4A SHISA9 ZNF81 KCNH5 STK16 NODAL NR2E3 EPHB4 KCNB1 NKAIN2 PTDSS1 PRPSAP1 CCDC146 YOD1 ANKRD33B TSPAN6 HNRNPM UNC5CL ZNF570 KRT38 SBF2 CCPG1 DHX34 EXOSC1 COBLL1 TRIM69 TP53 GRINA NRGN TMEM47 CCDC167 TSLP SSR2 RTL8C HOXA1 CTSD SDC4 OR51I1 PTPRK TMEM100 ZSCAN20 FGL1 ESPN UNC79 SLC49A4 PEX11G EXOG ARHGAP45 TMEM160 UBE2F ARID3C CRLF3 PCBP4 TMEM171 CDH7 TEX29 GCM1 HYAL3 IL1RN VTA1 SLC6A4 SLC12A3 COL5A2 ICAM1 SERINC3 SERINC2 CEBPA CCDC175 PDS5A OR2C1 ALS2CL SPA17 FAABTP SMARCAD1 TP53BP1 ZNF736 RARG ADCY8 KRIT1 SVIL H4C4 LOX OR51B4 CCDC81 CD200R1L SPTSSB MIF SMIM20 ZNF689 GREB1L PRMT9 OGFOD3 CUL5 GATA4 RNASET2 SOCS4 RNF144A NR2F2 SP140L TRMT9B PIK3C2G GCNT1 PTCHD1 OR2H2 CD164L2 ERLEC1 ERI2 HHAT ACRV1 LIPG ZC3H6 HPS5 RGS16 TMEM187 ZNF713 MUCL1 WEE2 CNGA3 LCMT1 BMP8B TTC9C FABP2 LAMP1 ATOSB AJUBA KCTD5 SLC36A4 COL11A1 RAP2B ANKRD55 AMPD2 LAPTM5 NELFE CPE TRAF1 SCOC TNFRSF17 FBXW11 DSG3 ZNF668 AKT3 CPNE8 SCIN OR2D3 PRNP CLDND2 KIFC3 KLHDC8A AWAT2 RAB3C ITGB8 ARL14EP WDR90 RAB36 ARMCX1 ABRACL KLF12 RAVER2 STMN2 SLC25A38 RECQL5 OAZ2 SMOC1 MED13L TBX3 IFT25 MAGIX VIPAS39 PERM1 TWF2 DLX2 OXR1 LPIN2 TAS1R1 UBALD2 JMJD7 SOX4 ZNF615 SKAP2 MICALL2 HRG DNAJC1 GNG12 ERRFI1 SERPINI1 SWAP70 IQCB1 NPTX2 MATCAP1 PIM2 CD99 LSP1 H3C3 LAMTOR3 USH2A SDCCAG8 IGFLR1 CUTC FAM180A CBLN3 CEMIP2 MORF4L2 IL17RB FYRD1 DBNDD2 ZBTB38 CLINT1 ZNF729 ANKS6 OTUD4 TM9SF3 ECHDC2 ZMYM3 PDXK SLAMF7 KPNA6 FZR1 COL21A1 ERGIC2 CXCL10 ZCCHC13 LRRC34 ZNF529 HNRNPDL CRIPT OGFRL1 HSD11B1 GRIN2C ZNF578 MREG CFAP65 CLEC2L ZNF398 ECM2 ACSM5 HMSD SERTAD4 PATL2 MSANTD2 GPR61 CDKN2B IVL RIMKLB VRK2 WAPL SPTBN2 UBE2A SCG2 TMA16 SIGLEC9 STIM2 ZNF641 ZNF329 PABPC4 COL15A1 FOXB1 SAV1 PTGDS LHX1 SYNC SH2B3 TAS2R30 RABEPK COX7B2 CDKN2D SPINK4 LRRD1 TCTN1 TIGD4 TGM5 CLMP KCNAB1 ATG10 SLC30A8 TRIM36 PKD2L2 SH3BGRL2 A2ML1 BAD PJVK CABLES2 KCNN3 ZNF844 FSTL4 VGF SYCP3 KYAT3 HAGHL MOSPD1 STK4 PPP1R13L LYPLAL1 FUT1 GNS MAPKAPK3 NBR1 CDKN1C SLCO2B1 GID4 DOCK9 MAZ SLC40A1 TCEA1 MYL1 NCAPH VWCE GLUD1 CISD1 DCAF17 CAMK2A DDX31 CKS2 SLC23A1 CSNK2A2 ZNF267 ATG2A RNF41 ADNP RASA1 SGPL1 HIVEP1 ZNF283 CNTLN KLKB1 CASP3 ISLR CDKN1A SLC38A9 ZNF300 ABHD17B CDC6 KLK10 POU6F2 TRIR PCDHGC4 RAB5B GRK4 RAB35 TET2 SMTNL2 INSYN2A RAPGEFL1 MAMSTR MPRIP ABHD5 BRD4 SULT1C4 SLC18A2 ZNF10 OTOG IL15 ARHGEF18 CT83 TRPV1 AXIN2 YY2 KMT5B HRC CAPN8 EPHX4 TPP2 RETNLB HOXA2 XG THEMIS PRAMEF19 ALOX5 KHDC4 NFATC1 ERP27 ASTN2 IFT140 GRIA2 ITGA11 PHACTR4 INAFM1 NIM1K MLH3 TEX13C ACMSD FBXO34 MAN1A1 BAALC SETD3 KIF5C LRP5 AOC3 USP28 FBXO28 OR51E2 E2F8 OR8S1 GLDN MAB21L1 FBXO8 FOXL1 SMIM23 MIMS2 ODF2 PCSK7 PLA2G5 FMO4 CDH6 CETN3 NRCAM PTPN14 IMMP2L GNGT2 PCED1A LRRC61 DNMT3B RAB3B PML DLC1 RND1 APOBR

Column: media-11.xls-Dong_et_al-1694_Common
Genes (60): UBE2F TPP2 PLEKHA7 FSTL4 DNMT3B KCTD3 CTTN ZNF267 CTNND1 SOX4 RUFY2 CYP4F2 A2ML1 SP140L UBR5 CPNE8 ARID2 CDH6 RIMKLB ARHGAP8 LAMP1 LCMT1 ST3GAL1 ABTB1 FOXI3 CBX5 JMJD7 SVIL PLD6 TYK2 HP1BP3 GPR171 SEMA4A DOCK9 HNRNPM TP53BP1 MPRIP TTC9C FRMPD2 RGS16 PDXK NR6A1 GNG12 FBXO28 APOBR WAPL ZCCHC13 BTBD16 TMEM160 CDC6 RABEPK ARHGAP45 BRD4 IMPG1 SERINC2 SP6 RAP2B ZNF697 GCM1 USH2A

Column: media-11.xls-Schimizu_et_al-Growth_promote_restrict
Genes (221): PA2G4 FOSL1 GTF2I BPTF THRB SOHLH2 ZNF292 FOSL2 MSANTD3 MTERF4 CREB3 ZBTB7B PRDM2 ATF3 FOSB ZNF580 RXRB ZFTA RBPJ ZNF354A MEF2D YBX1 MAFG OVOL1 ZBTB2 KLF13 SCMH1 MAZ ZZZ3 GABPA SP3 ZNF217 SP6 NFE2L2 ZNF367 TFDP2 TRERF1 GTF3A ZBTB35 MBD3 ZNF410 E2F4 GLYR1 JUNB HAND1 AHCTF1 GPBP1L1 ZNF90 CXXC1 RELA SKI ZNF511 SNAPC2 SIX5 ZNF317 ZFAT ATF5 MYCL JUND PIN1 ZGPAT KAT7 FOXK2 THAP11 MTERF3 ZNF3 TFDP1 GLMP KLF4 ZNF823 BHLHE40 TIGD2 EEA1 DOT1L ZBTB5 SOX15 TCF7L2 FOXN2 ATF7 HSF2 E2F3 MBD1 TERF1 KLF5 FOXM1 DNTTIP1 MAFK CEBPZ SAFB TEAD1 DRAP1 CREBZF PCGF2 ZNF486 ESRRA ZNF552 SP2 GRHL1 THYN1 PREB HIC2 MAX FOXJ3 CHCHD3 SREBF2 MYC CUX1 GATA3 AKAP8L AEBP2 TEAD4 ZNF143 DNMT1 ZNF91 CTCF SON HSF1 SOX4 ARNT MYBL2 FLYWCH1 ATF2 NR2F6 NFX1 SMAD5 CENPT CENPA SP1 YBX3 DLX5 KDM2A AHR NFYA ZNF697 E2F1 KLF6 ZNF581 L3MBTL3 NFYB STAT5B TFAP2A NFAT5 GATA2 MAFF TFAP2C CEBPG ATF1 RREB1 SLC2A4RG PPARG ELF5 ZNF76 ZNF394 GRHL2 SAFB2 SRF GRHL3 ZFP64 MLX ARID5B RXRA ARID3B NFIL3 SNAI1 USF1 TBP LIN28A EPAS1 TEAD2 SNAPC5 E4F1 PRMT3 EGR2 KMT2B TGIF1 YY1 ZNF207 NFYC ZBTB1 THAP7 KCMF1 FOS ZNF787 USF2 ZNF432 ZBTB10 ZFX E2F8 TCF7L1 HMGA1 ARID3A NR1H2 SETDB1 JUN ZBTB11 XBP1 SREBF1 SOX13 STAT2 NR2C1 ZNF598 MYCN TEAD3 KLF16 ZNF335 ZFP91 REST ELK1 RFX5 AKAP8 CEBPA MSX2 CDC5L GATAD2A ATMIN GCM1 ATF4 ELF2 SRCAP OVOL2 GTF2B

Column: media-11.xls-Schimizu_et_al-1694_Common
Genes (46): GATAD2A YBX3 XBP1 SOX4 THAP11 ZBTB10 NFE2L2 DNMT1 AEBP2 ZFAT TEAD1 ZNF697 MTERF4 HIC2 MYCN MAFK USF1 ZNF292 MSX2 SAFB2 CREB3 ZBTB2 TFAP2C BHLHE40 NFAT5 SP3 SAFB SP6 KLF6 GCM1 TFDP2 ZFX HSF2 KLF4 PA2G4 GATA2 GATA3 ZNF143 FOSL2 TGIF1 GRHL1 ARID3A TCF7L2 PRDM2 SOX13 ZZZ3

Column: media-11.xls-Chen_et_al-Chen_et_al_CTB_Regulators
Genes (255): AEBP2 SRF HIC2 SMARCA5 LSR TEAD3 CHD7 PBRM1 ZNF277 KAT2B BRD9 ZBTB44 MIER3 PCBP1 HMGA1 BHLHE40 POU2F1 CUL3 EED OTULIN ZNF750 BDP1 SUPT5H BAG1 KDM2A CAPN15 ZBTB10 IRX2 EZH2 CDX1 SP3 IL6 MSX2 MAPK14 SP6 YY1 NR2F2 ZNF592 YOD1 E2F4 HNRNPU SOX13 HNRNPAB DDRGK1 KMT2B FOXK2 COMMD7 E2F3 USF2 DNAJC21 ZNF850 GRHL3 TRIM33 TAF5L SIRT1 ZFP91 RBBP7 KIAA1549 SUPT6H CHD4 MATR3 TFEB HNRNPD CHD1 ERF GATA2 EP400 DDB1 TCF7L2 PSMD11 GLYR1 DLX3 TFDP1 CCNT2 TRERF1 ARID3A ZNF532 ZNF787 ZNF664 TLE3 TEAD1 FBXL19 NR6A1 SSBP3 ZNF335 ZNF165 FUBP3 FLNA GATA3 CEBPA HMOX1 MLLT11 KCMF1 MTA1 REXO4 MLLT1 JUP GATAD2A SMARCD2 NFKB1 TARDBP UBN1 CACTIN ZNF440 ZNF600 TFCP2 H1-10 SMARCD1 FUBP1 LIG3 NDN RBM27 TRAF4 ADNP PRDM2 SPEN CBL NFE2L3 BOD1L1 PAXBP1 SERTAD2 ARRB1 EP300 CDK8 ATF5 GRHL1 BCLAF1 MTA3 DNAJC2 NPM1 CTCF OVOL1 RCOR1 ZXDC STRN ZFHX3 JADE1 ZNF114 HLTF TET3 UBTF ZNF444 BPTF PLXNA1 E2F8 MTDH NUCKS1 SUZ12 KDM2B GMEB2 RIPK4 MAFG CPSF4 VEGFA RXRA ZC3H15 MXD1 PIAS4 SAFB2 RAB11FIP4 CREB3 IRX4 POLRMT CREBZF CENPB ZC3H13 DDX3X SFPQ RBM10 CBFB MED1 LGR4 KDM5C NKRF FEN1 KDM1A PLXNA2 PPP1R13L SART1 OSR2 HNRNPL RPS6KA4 ARID1A TET2 TRIM14 CRTC3 RUNX1 CSRNP2 PCNA ID2 PCBP2 TOP1 PRKCH ARID1B ATRX DHX36 TRIM28 MDM2 MBD1 TOP2B SMARCC1 THAP4 HMGB3 SREBF1 SMARCA2 TP73 CREBBP HNRNPK ZNF436 ATMIN ZNF69 PRKCI MAZ MLLT10 UBP1 ZMAT2 KLF16 MED15 PA2G4 DPF3 KAT2A PLXNB1 RBM26 SSRP1 SMARCA4 TCF3 NCOA2 ZNF326 TLE1 GCM1 CTNNB1 CARHSP1 AFF4 REPIN1 HCFC1 PDS5B PLXND1 AHCTF1 ZNF697 WIZ CTBP1 TFAP2C MED13 UBR4 SNAPC4 S100A9 ZBTB40 MED14 REV1 CITED2 CHUK TBX2 RAD21 TNFAIP3 FMNL2

Column: media-11.xls-Chen_et_al-Chen_et_al_EVT_Regulators
Genes (76): ARID5B EGR1 FBN1 STK3 EPAS1 STAT1 ASCL2 MSRB2 TSC22D1 SMARCA1 STAT2 TRIM25 PPP3CA CREB5 PLA2G10 ANXA4 SSH3 DLX4 FHL2 TRIM21 KLF6 CAMTA1 PLXNB2 CIRSR TCEAL8 RIGI SP140L JUNB IRF9 ZFP36 ID1 PRMT2 NRIP1 IRF2 GLI3 EIF2AK2 NR3C1 ARID5A H1-2 GTF2I TCEAL1 NOTCH2 GTF2IRD2 PLSCR1 TSC22D3 REL ZC3H6 ARHGEF2 FOS MXD4 HMGN3 TRIM38 DEPDC7 BBX NFKBIZ VGLL3 THRB ID3 SMAD3 SP110 PCSK6 MGMT TRADD DNAJC1 SON CHD9 SMYD3 SP100 IRF1 CUX1 COMMD6 STAT6 MBD2 ETS2 ZBTB38 IL1RAP

Column: media-11.xls-Chen_et_al-Chen_et_al_STB_Regulators
Genes (127): ADAM8 WFS1 NRBF2 ATF4 BANF1 TERF2IP GULP1 PRNP MAPK9 ZNF845 SIN3B ITCH MAML3 WNT3A CIB1 IKZF4 PER1 MAFF PITX1 NR4A1 ZNF354B WNT10B NFIL3 HDAC5 RYBP NCOR2 TIPARP STAT5B ZNF777 SGK1 ZBED6 TGFB1 ZFAT MIS18BP1 CNOT3 THYN1 ETV5 SOX4 SMAD7 ZNF609 PPARD MBD3 FOXO6 TRIB1 BAZ2A POLR2L LMO4 CREB3L2 LIN28B TMF1 EIF2AK4 PAWR RPS6KA5 ZNF432 CHD2 SORBS2 CSRNP1 ZNF703 ESRRG RIPK2 KMT2C ZBTB7A NR2F6 HSBP1 SKI TFDP2 RELA MYCN NR4A3 TBX3 TUT7 DEPDC1B NCOA3 ATF3 DVL3 ZBTB7B PTEN TRIM24 ARID3B LTN1 IRAK2 ANXA3 BOLA3 ZNF292 FOSB ERC1 TSC22D2 UBE2K JUND PRDX3 TRIB3 UBB ZNF652 LARP1B LRRFIP1 PREX1 INF2 ATXN7 HOPX IRAK1 ZNF598 CEBPB ZC3H11A HMG20B LMO2 AKAP8L RBPJ HEY1 BRD4 TADA2B AHR LRP8 AFF1 ETV4 TFAP2A CREM AKT1 TAF4 EID1 TIGD2 ATF6 XBP1 TLE5 TSC22D4 POLR2J SMC3 PHF20

Column: media-11.xls-Chen_et_al-78_CTB_genes
Genes (78): SMARCC1 VEGFA EZH2 TARDBP SP3 ZNF600 TRIM28 SFPQ MDM2 NFE2L3 GRHL1 HNRNPAB HIC2 NPM1 ZNF697 IL6 PLXNA2 AEBP2 GATAD2A CRTC3 PAXBP1 CHD7 ZBTB10 SMARCA5 SUPT5H NR6A1 ZNF326 EP400 ARRB1 SMARCA4 SP6 BDP1 CREB3 LGR4 BCLAF1 BOD1L1 ZMAT2 HNRNPK HNRNPU UBN1 GCM1 ZNF114 DDX3X MATR3 HNRNPD TEAD1 JADE1 ZFHX3 ZC3H15 PA2G4 ARID3A KDM5C TBX2 MLLT1 PRDM2 ZC3H13 PBRM1 GATA3 MSX2 DLX3 TLE3 SOX13 FMNL2 DPF3 BHLHE40 GATA2 SPEN ATRX CREBBP TOP1 SAFB2 SERTAD2 DNAJC21 TFAP2C PIAS4 CPSF4 REV1 TCF7L2

Column: media-11.xls-Chen_et_al-11_EVT_genes
Genes (11): HMGN3 STAT1 KLF6 STAT6 PLXNB2 DLX4 SP140L BBX RIGI TRIM25 SP100

Column: media-11.xls-Chen_et_al-28_STB_genes
Genes (28): TUT7 ZBTB7A ERC1 MYCN ZFAT BAZ2A EIF2AK4 CHD2 LMO4 ITCH TFDP2 LARP1B PAWR ZNF777 ZBED6 TMF1 XBP1 NR4A1 SMC3 DVL3 NCOR2 NCOA3 SOX4 BRD4 ZNF292 ESRRG LRRFIP1 TRIM24

Column: media-11.xls-Gong_et_al-Gong_et_al_PE-FGR_Regulators_Table_27_used
Genes (620): ANTXR2 IL1R2 SOD1 CBLB DYNC2I1 APOB CD74 USP46 HSPA1B S100A6 WNT5A SGCA FTH1 SCN7A PLAU DNAJC27 CD300LG FBXO32 CSMD2 CDKN1C TDRD9 NOTUM FLNA SOD3 MEX3D NFE2L3 IGF1 ANKRD33 CRH OSMR MGAT5 MAD2L2 C7 IBSP PHLDB1 ACSL5 CLIC5 CKS1B PRRX1 EBI3 AXL INPP5D LBH ERVMER34-1 LAMC3 DDX60L NRIP1 AOC1 TNNT3 MTSS2 PDGFRA SERPINE1 HSPA2 SLC2A3 SFXN3 NR1D2 C1QC GCM1 TUBA1C FAM234B ZFC3H1 OLAH TRIM62 KCNK3 SLC2A12 RASGRP1 SERPINB2 ARHGAP28 DUSP22 HSPD1 PRG2 RIPOR2 STAT1 RDH10 PRSS27 COL21A1 LGALS3BP LYN CSHL1 LPIN1 CD163 CLIC3 CITED2 ARL4C SLC26A2 ADGRE5 ABCA8 TNFAIP2 GALNT12 MANBA P4HA1 RASSF8 TFRC VMA22 FAM13A NLRP7 SCARB2 LRP2 DNAH17 PLD3 HSPA5 UBASH3B MCAM U2AF1 TACC2 ZNF614 HBG2 NT5DC3 NLRP2 ZNF554 KRT14 SLC5A3 SPTLC3 MYOF FAT4 MME NDRG1 INSIG1 TPBG NOTCH4 CILP2 CLMN MICAL3 ANO2 CLDN1 PADI1 LDHA HSP90AA1 ZFAT ATP13A4 KCNT2 ASCL2 ARMCX3 MORN3 FLT1 MATN2 DNAJB1 B3GNT3 OLFM4 CYBB UCK2 PIEZO1 GULP1 SPOCD1 PLAAT3 RALYL FAM43A PSG11 ATP10D SLC16A3 FHL1 SRRM2 COTL1 SH3PXD2A IVNS1ABP AMZ1 GTF2H2 PCDH11X DNAJB9 C2CD3 APOL6 GALNT11 HMGN3 CXCL14 AOX1 PSG9 GABRE IL2RB MMP19 HLA-B HLA-DQB1 ATP8A2 HBA2 LAPTM5 ENG MYH11 FOS CLIP2 PAGE4 STAC PIPOX CDH6 BTNL9 KDR FAM3B ALPK3 DUSP6 ATP11A NTRK2 TRIM40 AFAP1 SH3BP4 IL36RN ADHFE1 ZNF704 PKIB TREM1 SLC7A1 GBP1 TAGLN LAMA3 GAPDH SOCS3 SLAMF1 ENDOU HEXB SMAD6 CYP11A1 ANGPTL1 ULBP1 GOLGA8A THOP1 ACTA2 SIGLEC6 GBP2 INHA METRNL TAC3 TRIM22 RASAL1 TMEM229B CCDC144A ZNF395 AHSA1 KRT19 AICDA ADCY3 C18orf54 B2M SLC39A14 PPP1R16B ADAMTS1 COL18A1 MYH14 PRDX4 LGSN NR4A2 SCNN1B ACVRL1 RGCC PPME1 APBB2 TCHH FN1 SEC63 SSX2IP COL5A3 CBR1 SLCO4A1 SLC24A4 GFPT2 LEP CDH4 BHLHE40 SLC6A4 KATNBL1 SERPINH1 SIX4 TIE1 CTSB CELSR1 NPAS2 LITAF ANGPT2 PLTP CCN2 GRK3 AADACL3 FOSB GJB3 SCCPDH PID1 ARHGAP25 SESN3 MFAP5 MUC15 IGSF5 ASPHD2 ADM LIMCH1 EFNA1 TIMP3 F5 EXT1 RAPH1 IL33 STEAP4 AHNAK2 MXI1 STARD8 LTBP1 OS9 CGB5 HNRNPA3 FZD7 TPTE ERVFRD-1 RSPO2 AUTS2 UBE2Q2 PLOD2 ERO1A IER5 APOD VWF CD9 RAB3B PROCR DDR2 LRSAM1 GPIHBP1 HSPA8 ERVV-1 PSG1 HLF CTSS ESYT1 HLA-DRB5 EDN1 MMP2 B3GNT5 LVRN ANXA4 PROM1 MAP3K4 SPX ADAM19 C21orf91 LIPG SOD2 HSPA1A HEG1 THSD4 SERPING1 UPK1B SYNJ2 NECTIN2 HTRA1 AMOT NAALADL2 SLC7A5 PMP22 TCF21 GJB4 CRIP2 TRMT9B LAP3 ERVV-2 FHL2 EMC10 NOS3 PLEC CECR2 RANBP3L KLF4 FBLN2 DEFA3 GATM PRKD3 H6PD PPP1R15A C1QA SH3BP5 CALM1 IL33R FAM167A GKN1 BMP2 COL6A2 HLA-DRA TCIM HSPG2 FLNB ISM2 HSD3B2 MEAK7 TET3 IGFBP3 RDH13 NEK11 SYNE3 MAP1LC3B SLCO2A1 DNASE1L3 CHI3L2 ARHGEF35 CST6 SLC50A1 TGFB1 TLE2 NIN SLC8A1 C14orf180 PHGDH FABP4 CD320 MPP7 TIMP1 EGLN3 LYPD5 CPS1 NID2 SERPINB9 NIPA1 HLA-G STON2 RFK NAV1 LMCD1 SMIM5 LGALS14 HTRA4 NABP1 SASH1 KISS1 PVR SLC16A1 ENPEP TMC6 POTEF F3 LIMD1 LGALS13 LY6K CXCL8 TGFB3 SCAP DHRS2 CCSAP SLC45A4 PRRG4 ATP13A2 AREG ARHGAP45 TFPI2 FCGBP XDH SDC4 C2CD2 PAPPA2 PPL CTSD BCL6 DUSP5 TST COL17A1 ENPP1 CSH2 NSG1 GABBR2 CADM1 MGAT3 TRIM64B PAPPA CYREN CSH1 DHRS3 ISM1 MLLT1 NNAT HSD17B1 SOWAHC TSKU WDR72 PGF CHORDC1 PCBP2 CSF2RB SDC3 OLR1 RAI14 CH25H EPHA3 PALS1 PROK1 TXK LUM CLDN4 LHX4 NEURL1 MMRN1 SLC1A6 LAMA5 ZNF468 TEX14 SERPINE2 DUSP1 ADGRL3 LRATD2 GPRC5A NCMAP ZNF703 ADAMTS9 ARAP2 VIPR2 HUNK FCGR3A PTGFRN XCR1 HPSE AIF1L TREML2 PKM ERRFI1 TMEM100 DNAJB4 FBXO2 WFS1 SLC12A8 PREX1 SRI FRZB FAM184A KRT7 GIPC1 AQP3 INAVA CP RTN4RL2 LGR5 NCKAP5L PNP SLC19A3 MRC2 ARHGDIB LTBP2 HCAR1 CFH MMP14 ARRDC3 LRRTM4 SLC6A8 NOS1AP TGFBI PTGER3 EPS8L1 WLS CLTB TEP1 SPP1 PLK3 EEIG2 ENPP2 FAS JUNB CLDN19 CTSF FKBP8 TPM1 HBA1 BAG3 FXYD3 PLIN2 B3GNT7 FKBP4 CHRM5 RUSC2 CRISPLD2 HLA-A ABCB1 SLC16A4 NR2F1 SGK1 BCORL1 QSOX1 AGPAT5 SLC26A7 TNKS2 DSEL ST8SIA4 GPR32 FSTL3 KIF12 IGSF10 HSPH1 IDI1 CDH11 KCNJ16 SERPINI1 NEB TCEAL9 CYBRD1 MYL9 SEMA4B CGB8 ACVR2B NEDD4L RNF5 GBA1 JPT1 HBB BPGM SEMA4C NOG C1orf226 INHBA DSC3 LMO2 SESN1 TNFSF10 COL5A1 CTSH LSS PDK4 SYNE1 IGSF8 PTPRU C1QB CPT1A NREP PWWP2B MXRA7 ABCA2 LDHB PTPRF ATP2C2 LPL FAT2 DIO2 PNCK

Column: media-11.xls-Gong_et_al-73_PE-FGR_genes
Genes (73): APBB2 LRSAM1 CRISPLD2 LYN LRP2 INSIG1 PLEC FKBP4 HSPA8 COL17A1 PGF F3 MLLT1 PTPRF FKBP8 SLC2A3 ERVV-2 GCM1 SEC63 CDH6 PTGER3 TIMP3 BCL6 DNASE1L3 PPP1R15A PKM PVR ZNF704 OS9 CILP2 MMP19 FLNB STAT1 ENPEP COTL1 KLF4 TUBA1C UBE2Q2 TACC2 CD74 FTH1 GPRC5A PPME1 BHLHE40 DYNC2I1 SH3BP5 CLDN19 NFE2L3 HMGN3 VIPR2 AHSA1 ZNF468 TPM1 NLRP7 BCORL1 HNRNPA3 MEAK7 APOD LAMA5 LEP HSPA2 SLC5A3 EGLN3 HSPA5 SDC3 HSP90AA1 SLC16A1 PPL SOD1 ZFAT B3GNT7 SH3BP4 ISM2

Column: media-11.xls-Paquette_et_al-down_early_preterm
Genes (326): SLC39A14 XAGE2 COL5A1 FAT2 KLF2 MAST3 NCKAP5L RASGRF2 JPT1 BDNF ADRB1 TAP1 MAPK8IP3 LY6D TINCR PLCD3 SQOR SH3TC1 SELL MCAM SERPINE2 TNFSF10 ZNF750 CCDC85C MYZAP MYO15B NOTCH1 MEGF6 EXOC3L1 SFRP1 CD300LG CCN2 INSL4 RNF128 CSPG4 NEDD9 DOK3 FN1 SRGN IL18R1 SIX5 CXCR1 IL1R2 SYTL1 PMEPA1 TNNT3 CYP2J2 GGT5 CMTM4 CCSAP CCDC88B DGCR6 PTGS2 SH2D5 EBF3 HACD4 ADAMTS14 MYO1G GRIP2 ATOH8 CD300E ERVW-1 OSGIN1 SNCG SPSB1 ACKR3 ANTXR1 IL27RA TNFRSF10C DNAH2 RRAD LFNG FPR2 CRLF1 ATP9A FSTL3 GMIP HIP1 CDC42EP2 IGSF9 PTX3 ZC3H12A ASAP3 GPR132 FAM174B SYT8 PPP1R3G IRAK3 CFP APLN PTPRF HBEGF LAMC3 TMC7 HRH2 MNDA XAGE3 RIMS3 PAGE4 PTGER2 SLC39A4 HOXA13 ISG15 AOC1 CLIC3 GJA4 MYADM TSPO SPI1 DPP7 ASPHD2 GPER1 SEMA4C CCL3 GPRC5A SOD2 BMP2 PHLDA2 GPR87 NXPH3 SLC30A4 FAM110A TAC3 EPHB3 TYMP ST3GAL5 ZNF488 NOTUM IL17RE NLRP3 COX7A1 PLEKHG6 VWF IGFBP3 STC2 THEMIS2 CEACAM1 NBEAL2 FGR RNF24 IRF7 MEFV TGFB2 BMP6 LEP CAMK1D NUDT4B DENND2A TMEM40 CDKN1A ELMO3 DGAT2 HCAR2 LOC100533997 BEAN1 HAS3 ARID5A LOXL2 FOSB PYCR1 HELZ2 SLC2A3 LPAR2 CALHM4 PLP2 ITGA1 HK3 COL11A1 CRISPLD2 AGTR1 ADRB2 BCL2A1 ISM2 PLA2G5 PCSK6 THBS2 PNMT SAA1 CXCL8 PROSER2 COL4A2 PIK3CD SCHIP1 COXFA4L2 IFNGR2 PTGES GPR176 CD48 ADA SLC11A1 PREX2 ATP10A DLK1 IGF2 NUDT14 ZFP36 GATA4 ROBO4 CAV2 VEGFA PRCP SPNS2 MTSS2 TIMP1 DIPK1B CUBN DVL1 GATA3 LTBP2 C8orf58 GDPD3 HBA2 C11orf96 KANK4 CYGB BMP5 HCK PROK1 PIEZO1 VNN2 SOCS3 REPS2 KLF9 FCGR3B MAP3K9 CORO1A PHLDA1 SLC52A1 FOSL2 PFKFB3 VWCE NOD2 EGR1 EIF4EBP3 NKAIN4 INAVA AQP1 WNT9A BCL6 PLEKHG2 ANXA8 AMZ1 COL4A1 GPC4 IP6K3 DDIT4 EFNA1 SLC44A5 CRH MYCL TCIM PPP1R26 FAM78A PLAUR SPOCK2 SEMA6C NUAK1 CSH2 TFAP2A DISP2 ALPL PNCK MEOX2 NFASC QSOX1 TBX5 ANXA8L1 DLX3 ERVV-1 ADCY4 ECE1 MT1E LYPD3 ARRDC2 CST6 TSC22D3 CXCR6 VAV2 PTGER4 NFKBIZ PTK2B ICAM1 TIMP3 GALNT15 CCL4 ATP8A1 KLF6 EIF4EBP1 DSC3 GNA15 FOXF1 PRX ETS2 APOBEC3A SOD3 SULT1A4 HIF3A GFOD1 ABCA3 MXRA7 MFGE8 KCNMB4 C5AR1 FLT1 ENDOG ITGB6 TSPAN2 GH2 CLDN19 CITED2 ABLIM3 AQP9 FADS3 TIMP4 CLEC14A BACH2 HHIPL1 IL1B LILRB3 AGRN GALNT6 PLAC8 JAM2 PGGHG CCN1 AIF1L

Column: media-11.xls-Paquette_et_al-up_early_preterm
Genes (55): GAL3ST4 AOX1 HSPB7 TMEM45B ALDH1A2 SLC34A2 SMPDL3B ANK2 FIBIN P3H2 SUSD2 CPT1C GABRP RGMA TMEM97 ULK4 HEG1 POSTN SLC45A4 CENPN ILDR1 KIF26B DCDC2 ACVRL1 NEK2 CDH3 ACSS3 MYLK ADAMTS19 XPNPEP2 ASB2 ARG2 PDE7B PLK1 DLGAP1 PPM1H SERPINB10 DLGAP5 CENPK ZNF583 MYEF2 LDHB SSPN ENPEP FGF23 SERTM2 CCDC146 FCRL5 CADPS2 CEP55 OLFML1 LAMP3 ESCO2 SLAIN1 CCL28

Column: media-11.xls-Paquette_et_al-44_early_preterm_genes
Genes (44): RGMA ZNF488 TIMP3 PHLDA1 PTPRF GATA3 ENPEP HACD4 TSPO TMEM40 IGF2 PIK3CD DLX3 FOSL2 KLF6 FGR ANXA8 BEAN1 CLDN19 LOXL2 CRISPLD2 STC2 SLC2A3 ISM2 XAGE2 SLC52A1 PROSER2 IRF7 SLAIN1 ERVW-1 COL4A2 CMTM4 SPNS2 KLF9 VEGFA EIF4EBP3 GPRC5A PHLDA2 FADS3 ANK2 MAP3K9 BCL6 LEP PFKFB3

Column: media-11.xls-Liu_et_al-Down_log2fold_0_5
Genes (348): RPL36A C19orf53 RPL8 IL10RA TFPI RPL9 ADAMTS20 FAU CLIC3 BHLHE40 CORO1B TOP2A ADAP2 CCNB1 TK1 RPL32 RPL7A CCNE1 PROCR MYL6 RPS3 TUBB6 SNX10 SNRPF MANF RPS11 NUCLEOLIN GGH RGS16 NICOL1 RPL29 PKM DNAJC15 CDK7 PLOD1 ADGRG6 LDHB FABP7 RPL22L1 RPL19 LSM5 TGFB1 RPS18 RPL21 EIF1AX CSTB ANGPT4 SPNS2 NME1 ABCG2 COL21A1 NKAP MT1G MT-CYB RPL26 RPL24 LGALS1 RPS26 MRPS15 PGF GALNT1 RPS25 S100A11 MT1H RPL11 TFPI2 PHPT1 INHBA TKT RPL41 GNPNAT1 CALR MRPS6 RPL23 H1-1 CD24 ATP5PO RPS2 RPL22 SLC16A3 RPS23 HMG20B CAPN6 RPL23A RPS8 GPX4 PLTP RPL12 HBG2 H2AZ1 RPL35 RAB20 PPDPF ERVH48-1 NME2 RALB RPL30 ABCA7 PKIB SPON2 CDV3 RPS19 SNRPD1 RPL10 RPS4X TOMM20 H1-3 TINCR RAC3 PPM1N P4HA1 SLC2A3 AKAP12 APOC1 H1-4 MGST3 LOX RASSF8 EIF3H PTMS CHSY1 TENM3 CTSC RPLP2 FAM89A RPL5 MGST1 RPL10A HSPA2 GAPDH SLC2A1 TUBB4B ACTG1 BTF3 TYMS RPL27 TET1 DYNLL1 GLDC TMEM256 MT-ND4L MKI67 RPA3 UBL5 COX7A2 SEC11A MMP12 NDUFC1 H2AC20 MIF ATP5MC3 NUSAP1 MYH10 DSC2 COXFA4L3 C1QBP YWHAZ PRDX6 SLCO4A1 SMC1A MRPS24 SSR2 SPINT2 DHRS7 MME HILPDA DBI EVA1B RPS14 RPL37A ANP32B MFSD12 S100A6 NDUFV2 PADI1 RANBP1 MT2A NBDY RPS17 DDT RPL37 TMBIM6 HMGN1 PON2 CGB3 BTG1 COX6B1 ENO1 CALM3 ANP32E TUBB GRB2 MT-ND5 RPS15 NACA RPS3A RPL34 LDHA MT-ND4 RPL31 RPL36 HBZ ADH5 HEY1 NDRG1 RPL18A TMEM258 HBA2 EIF4A1 RPS6 MYDGF PFKP TMED10 VDAC1 TUBA1C CLDN6 ALG9 NR6A1 RPS24 RRM2 NLRP2 SNRPD2 CD55 C1orf21 DDIT4 SPTBN1 MT1F RAN CEBPD PARK7 RPL35A CGA COX6C ID3 ARPC3 CTSV RPL14 DAD1 LAMA4 SNRPE TUBB3 LEP RBM8A PGK1 H1-5 JAM3 GPX3 IER3 SRI HMGB2 RPS7 ERO1A TPI1 HBE1 SH2D4A CSRP1 FAM162A PTGES3 CALM1 LRRC32 RPL38 HMGB1 CHCHD2 BSG LCP1 RPL13 TUBA1B MZT2A PDIA4 DSP GTF3C6 BASP1 ACTB TPD52L1 MT-CO1 XAGE3 PFN1 H1-2 LY6K TPX2 MMP2 IFITM3 RAB11A RPS21 PDIA3 UBE2C CENPF OSTC PPIB LAIR2 ATP6V1F HAPLN3 IGSF8 NENF CYBA MZT2B VSIR MT1E RPS5 PGAM1 PDIA6 PIM3 RACK1 COX5B RPL18 EFNA1 CLIC1 SEPTIN11 TMSB10 ACAN SMC2 RPL28 CENPX RPL17 H4C3 CKS2 SNRPB PLS3 MTHFD1L RPL39 TPM4 UQCRH TIMP1 LMAN1 NPM1 HSPA5 IGFBP3 PLIN2 HSP90B1 RPS27 RCN1 HTRA4 HEBP2 FTH1 MT-CO3 LY6E BNIP3 FSTL3 PAG1 RPS29 PLAAT3 FABP5 TPM3 PERP RPL6 CASP4 RPS27A RPS15A

Column: media-11.xls-Liu_et_al-up_log2fold_0_5
Genes (268): IFNGR2 ZFP36L1 MLXIP GPR78 IL1R2 BRI3 CSF2RB HERC1 BGN TNFAIP2 DAP C6orf62 FNDC3B CAPG WWC2 SLC25A37 MYO9B ENDOG FMNL2 HMGB3 RPS4Y1 COL17A1 MGLL COL27A1 JPT1 SLC4A7 ESAM VGLL3 IDS PTPRF GOLGA4 FN1 PVR ATP6V0E1 NTN4 EFHD1 PIM1 TRIM56 COBLL1 NUAK1 CPT1A CSPP1 GALNT7 PPIC SVIL HSPB1 PNISR NAV1 RASGRF2 HPGD PLCD3 HM13 KIF21A KIF12 CRACDL TTC3 KMT2C LGALS3BP PABPC1 TAPBP MEX3D ABCA1 LAMA5 RTN4RL2 TSC22D1 CSNK1A1 GPRC5A CERCAM USP9Y MORC4 ADAM12 DLGAP4 MGAT5 PSAP MCAM FGFR1 SLCO2A1 TCF7L2 PAPPA2 GDF15 PLEKHA1 PRG2 RRAD MARCKS PGPEP1 SARAF TNS3 ITM2B NOG RASA1 SPP1 SPARC PSG3 C1orf115 FOSB CD59 TJP1 FSTL1 TAC3 MSI2 CORO6 PAPPA HLTF GRN HSPG2 TLE5 ANGPT2 SLC6A2 INPP5B CSH2 GAA FBN1 CFLAR SSH2 ZKSCAN1 SELENOM SERPINH1 TECPR1 ANKRD13A MAMDC2 EXTL3 CD46 PAGE4 PMEPA1 FAM114A1 MPHOSPH8 EPHB2 IL6ST PTH1R EVL BTBD7 MORF4L2 S100A10 RHOD FBLN1 NOTUM DDX60L TEAD1 CCN2 LLGL2 PLOD3 IQSEC1 FAM3C AOC1 MXRA7 DUSP1 SHROOM3 SCARB1 SLC23A2 LVRN EIF2AK4 SH3D19 DNAH11 DDX3Y AFF1 REPS2 TIMP3 MED13L WWC3 PSG5 FSCN1 PIK3R1 APOL6 HEXB DDB1 PTN GMCL1 ZNF704 CST6 TNFSF10 PIPOX PTGES LBH PRPSAP1 HIP1 SLC12A8 LEPROT HES2 ITGA1 PSG2 EPAS1 CUX1 IFI27 SNAP23 SH3PXD2A PRKAG2 SERPINE2 TNFRSF25 TIMP2 GNG10 IL2RB ADAM19 CBL KCNK12 ITPR2 PLCL2 PRCP ANGPTL4 WIPI1 SERPING1 NKTR SAT1 ASPSCR1 CREB5 DIO2 RHOBTB3 IGF2 SYNE1 SQSTM1 IL1RAP CSH1 SERPINB6 P3H1 PKN1 PXDN CAMK2N1 TCEAL4 UBE2A PCSK7 MAPRE2 TENT5A SOD3 EVA1A FLT1 PEG10 MGAT4A KISS1R DYNLT1 DST C2orf72 SERPINE1 EBI3 KIAA0930 LGMN AKAP9 CCDC144A DDX17 DOCK5 TUBB2A HMGN3 GALM POMC CAVIN1 CLTB PPP1R12B CTDSP1 RGCC JAM2 HTRA1 ASAP3 POLR2J3 INHA CSF2RA EPS8L2 CRIP2 FRMD4A LTBP1 COL5A1 DENND2A MAOA N4BP2L2 FTL PLA2G7 SYNE3 EFNB1 SEC14L1 CPM ISM2
